Paper: PMC7171619
Source: Rummagene, which extracts columns of genes from supplementary tables. Genes are given as human symbols even where the study used another organism, and not in the table's order.

Column: IJG2020-9054192.nxml--Gene_symbol
Caption: found in the White Peony-Licorice pair. A list of these targets is shown in **Table 2**  Targets identified for 16 phytochemicalsAKR1C2ANGHMGCRVEGFAHSD11B1NUDT1ABCB4ITGB2TTRLGALS9ABCB1HMGB1ABCC2CHEK1ABCB11CD14LGALS1RORASHBGLGALS3ESR1SLCO1B1PPARGSERPINE1IL2PPARDNR1H2BMP2MAPK8GSTP1SRCUGT2B7GJA1TLR2IL6TLR4ABCC1PRKCDCXCL8PRKCAANXA1ATP1A1CYP3A4CYP3A5MAPK14PTPN1TREM1PDPK1ALBFGF2TNFTNNI3CYP1A1TNNT2MCL1CFTRPPARGC1ABCL2F2CASP3MMP3BCL2L1CYP2C19F10CYP2C9CYP2C8UGT1A1ICAM1GCNR3C1LPLNFKB1TNNC1
Genes (73): ANXA1, ABCB4, PRKCA, TREM1, SHBG, GC, SERPINE1, LGALS3, CHEK1, TNNI3, CYP3A4, PTPN1, ITGB2, CD14, LPL, CYP3A5, ALB, TLR4, HMGCR, CYP2C9, MAPK14, F10, FGF2, PPARD, LGALS9, NR1H2, CXCL8, MAPK8, ESR1, CYP2C19, BCL2, ICAM1, NR3C1, ATP1A1, MCL1, CYP2C8, ABCC2, SRC, GJA1, PPARG, TNNC1, TTR, NUDT1, CYP1A1, ABCC1, UGT2B7, GSTP1, NFKB1, PRKCD, IL2, UGT1A1, SLCO1B1, TNNT2, HSD11B1, IL6, MMP3, LGALS1, HMGB1, TNF, PDPK1, F2, VEGFA, CASP3, ABCB1, TLR2, ANG, PPARGC1A, ABCB11, RORA, BCL2L1, CFTR, AKR1C2, BMP2
